Source: Rummagene, which extracts columns of genes from supplementary tables. Genes are given as human symbols even where the study used another organism, and not in the table's order.

Genes (25): AKT1, APC, BRAF, CDKN2A, CTNNB1, EGFR, ERBB2, FGFR1, FGFR2, FGFR3, HRAS, JAK2, JAK3, KIT, KRAS, MLH1, MYC, NRAS, PIK3CA, PTEN, RB1, RET, STK11, TP53, VHL
Column: pone.0205155.s006.TXT--Hugo_Symbol
Caption: 24 drugs and Mutation data are provided as Supporting Information files (S1 Dataset and **S2 Dataset**)  Mutation data.(TXT)  Click here for additional data file

Genes (52): ACVR2B, ADGRV1, AMPD1, APLN, ATF6, BEAN1, BMI1, C5orf63, CDON, CGRRF1, CHRM3, CNNM3, CNOT6L, CORO7, DENND5A, DERL3, DGKQ, DYNLT1, EDEM3, ERN1, GPRC5D, HIF1A, HTRA1, IGF1R, INSR, IQGAP2, KCNJ3, LAMP5, LHFPL2, MEF2D, MRPL50, MT2A, MZB1, PIM2, PLCXD1, PPOX, RAB23, RASA4, SELPLG, SERTAD1, SESN1, SLC25A21, SNAPC1, TENT5C, TMEM101, TNFRSF17, TP53INP1, TXNDC11, UBA5, ZBTB34, ZBTB39, ZKSCAN2
Column: pone.0205155.s004.xlsx-Table_S4-Unnamed_3
Caption: The genes used by quantile regression forests (QRFs) for 24 drugs were listed in **S4 Table**  Genes used by quantile regression forests and the generated variable importance.(XLSX)  Click here for additional data file

Genes (75): ACE2, ANKRD27, APOO, ARFGEF1, ATF7, ATP6AP2, BTC, CCDC136, CHD3, CILK1, CISH, CLDN1, COMMD5, CTSV, DENND6B, DPP4, EIF2AK1, ELF2, EVPL, FDFT1, FGFBP1, FH, GDA, GDI1, GJB3, GK, GK3, GPBP1L1, ID1, IDH3A, IFT27, ITGB6, KLF5, KRT10, LSR, MAPK14, MCU, MSL2, NDST3, NR1I3, NRXN3, NXPE3, PDZD11, PIM1, PLEKHA1, PNISR, POU5F1B, PTPDC1, RASSF2, RPL31, RSF1, S100A2, SCAF8, SH2D4B, SLC16A9, SPINT2, STXBP1, STYX, SYTL1, THEM4, TMEM40, TREML2, TTPA, UBR5, USP9X, VAPA, ZBED2, ZDHHC3, ZFYVE21, ZNF224, ZNF256, ZNF317, ZNF530, ZNF628, ZNF816
Column: pone.0205155.s004.xlsx-Table_S4-Unnamed_6

Genes (38): BRAF, CAPN3, CD36, CMTM7, DCT, DUSP6, EDNRB, EPS8L3, ERO1A, ETV4, FCER1G, FCGR2A, FERMT1, FUT4, GJB1, GMPR, GPR35, HSD17B11, KCNN2, KLF3, LPL, LYST, LYZ, MLANA, NPAS2, PIWIL4, PYCARD, RNF125, SH3TC2, SLC45A2, SNTB1, SPRY2, TCEA2, TMEM67, TNFRSF14, TRIM63, UCHL1, VASN
Column: pone.0205155.s004.xlsx-Table_S4-Unnamed_9

Genes (66): ACSM3, ADGRF5, ANKRD9, BTC, CCT6A, CD101, CDC42, CDH3, CEP170, CHCHD2, CINP, CSTA, CTDSPL, CTNNBL1, CTSC, CTSV, DOK6, DSC2, DSG2, EGFR, EIF2AK1, ELMO3, EVPL, FGFBP1, GJB3, GJB5, GJB6, GRHL2, IRF6, KLF5, KRT16, LPCAT1, MOB3B, NIPSNAP2, NRXN3, PAK6, PES1, PHKG1, PIP4K2C, PLPP6, PRRG4, PSPH, PTPN6, RCOR1, RGS7, RPSA, SACK1B, SEC61G, SERPINB5, SLCO2A1, SLFN13, STX19, STX2, SUMF2, SYTL1, TMEM263, TMPRSS11E, TMPRSS4, TRAF3, UTS2, VPS4B, VSTM2A, WDR20, ZNF479, ZNF713, ZNF716
Column: pone.0205155.s004.xlsx-Table_S4-Unnamed_12

Genes (46): ARHGAP19, ARHGAP29, ARHGAP45, ARHGAP9, AVPI1, BCAR3, BCLAF1, CD63, CNTRL, FHL2, GIPC1, GPRC5A, HCLS1, HNRNPH3, KDELR3, KIF21B, LAMB1, LAMB2, LYAR, MCM2, NAA15, NCKAP1L, ORC1, OSGIN1, P2RY8, PARP1, PIK3CG, POLR1E, PPIC, PTPN7, S100A10, S100A16, S100A2, SH3D19, SLFN11, SNRPA, SNRPD1, SOWAHC, STOML2, TAF5, TJP1, TNFRSF12A, VAMP3, WWTR1, YIF1A, ZNF112
Column: pone.0205155.s004.xlsx-Table_S4-Unnamed_15

Genes (63): AMOTL2, ARHGAP19, ARHGAP4, ARHGAP9, ASAP2, ATG2B, BCAR3, BMI1, BOD1, CARF, CDK2AP1, CORO7, CRISP1, CTDSPL2, DUSP22, FES, GMFG, GPBP1L1, HCK, HDHD2, HMG20A, IFT22, IFT43, IKZF1, INPP5B, IRAG2, ISOC1, ITGAL, KIF13A, KIF21B, LAIR1, LCP1, LRCH4, LRRC4C, MANBAL, MAP2K7, MRPL50, MSL2, NPHP1, P2RX1, PIK3CG, PIKFYVE, PPIC, RASAL3, RASSF5, RBM33, RCSD1, RPL3, RPS24, SCMH1, SELPLG, SH2D3C, SH3D19, SMARCC1, SOWAHC, SPCS2, TPP2, TRAF3IP3, TSEN34, USP15, VMP1, WAS, WDR54
Column: pone.0205155.s004.xlsx-Table_S4-Unnamed_18

Genes (42): AHI1, ALDH8A1, ALOX15B, CD2AP, CDH12, CHIC1, CPNE2, CSF2, CXCL1, FOXF2, FSCN2, G0S2, GALR2, GNAI3, GOSR2, GPRIN3, H2BW1, IL1B, IL1R2, IQGAP2, LAG3, LARGE1, LMNTD2, MAGEC1, MRGPRX3, MUC6, NMUR1, NSMCE1, PABPC4, POLR3C, REDIC1, RIPK1, RUNX2, SLITRK2, SPECC1L, STUM, SUCLG1, SUFU, TEX101, VWA5B1, ZC3HAV1, ZP4
Column: pone.0205155.s004.xlsx-Table_S4-Unnamed_21

Genes (68): ARHGAP8, ARHGEF25, BICDL2, BTG3, CCDC136, CDC6, CDH3, CDS1, CEP170, COL28A1, CTNNBL1, DSC2, DSG2, DYRK3, ELMO3, EPN3, ERBB2, ESYT1, EVPL, GJB6, GPSM1, GRB7, GRHL1, GRHL2, GRTP1, GSDMB, HABP4, HSD17B8, IKZF3, INAVA, IRF6, JUP, KLF5, KRT34, LAD1, LIX1L, LSR, MAB21L4, MAL2, MARVELD3, MED1, MIEN1, MOK, MSL2, MYORG, NEUROD2, NLRX1, NRARP, ORMDL3, PGAP2, PGAP3, PLPP6, PLXDC1, PROM2, PRR15L, PRSS16, PRSS8, RARA, S100A14, SPATA4, STAC2, STARD3, STX19, STX2, SYNGR2, SYTL1, TCAP, ZPBP2
Column: pone.0205155.s004.xlsx-Table_S4-Unnamed_24

Genes (52): ABL1, AGPAT5, AIF1L, ANKRD27, CDYL, CFAP161, CISH, DEFA5, DENND10, ELP3, FIBCD1, GPBP1L1, HELB, HMBOX1, JRK, KATNA1, KCNQ5, KIAA1586, KYAT3, LAMC3, MAK16, MAP3K7, MAPK14, MRPL50, MSL2, NOD1, NRROS, NUCLEOLIN, PAICS, PIM1, PRG2, PRKCQ, QRFP, RFESD, RHAG, SCAF8, SELPLG, SHPRH, SLC12A2, SLC27A2, SOCS2, TBP, TMEM217, TMEM40, TREML2, TRIM35, UBR5, WFS1, ZKSCAN3, ZNF224, ZNF317, ZNF816
Column: pone.0205155.s004.xlsx-Table_S4-Unnamed_27

Genes (84): ADA2, ALG9, ALOX5AP, AP5B1, ARHGAP9, BAX, C3orf52, CANX, CCNG1, CD24, CDC5L, CELF2, CNR2, CRYBA4, DDB2, ERAL1, ERP29, EVI2B, FAM110C, FAM193A, FDXR, FMNL1, GIMAP2, GRK1, GUCD1, HCLS1, HNRNPLL, HOATZ, HSD17B11, HSH2D, IGSF9, IP6K2, ITGAL, LAMTOR3, LRRC25, MAP4K3, MARCKS, MTF2, MTMR14, OXCT2, PARPBP, PAWR, PDE4A, PHF21A, PIKFYVE, POGLUT1, POLD3, PPM1H, PROK2, PRR15, PTPRC, RAB23, RAB28, RILPL2, RNF125, RPL29, RPS27L, SELPLG, SERBP1, SESN1, SLC25A38, SPOCD1, SRBD1, SRC, STAT6, SUPT3H, SYCP2L, TAF1B, TNFAIP8, TNFSF14, TRIAP1, TRIM35, TSACC, TYK2, UBE2N, UCHL5, USP15, USP16, USP19, WNT3, XPNPEP2, YIPF4, ZMAT3, ZNF280B
Column: pone.0205155.s004.xlsx-Table_S4-Unnamed_30

Genes (26): BRAF, CAPN3, CMTM7, DUSP6, ERO1A, ETV4, FCER1G, FCGR2A, FERMT1, GJB1, GMPR, GPR35, HSD17B11, KCNN2, KLF3, LPCAT2, LYST, LYZ, MLANA, PYCARD, RNF125, SERINC5, SH3TC2, SLC45A2, SPRY2, TOR4A
Column: pone.0205155.s004.xlsx-Table_S4-Unnamed_33

Genes (91): ABRACL, ADA2, ADAMTS15, AHNAK2, AMOTL2, AP5B1, ARHGAP4, ATP2B4, BAIAP2, BCAR3, BLOC1S6, BOD1, CAMSAP3, CARF, CCN1, CD7, CDK2AP1, CHAC2, CORO7, CTDSPL2, DEF6, DERL3, DIMT1, DTWD1, DUSP22, DYNLT1, ECT2, EEF1B2, ELMO1, ERAL1, F2RL1, FMNL1, GMFG, GPX8, HYI, IL2RG, INSIG1, IQGAP2, IRAG2, ISOC1, JAK3, KBTBD11, KCNA3, KIAA1671, KIF13A, KIF21B, LAMB1, MAP2K7, MOK, MRPL50, MSL2, NCR3LG1, NPHP1, NTN4, NUCLEOLIN, P2RX1, PARPBP, PHLDB2, PIK3CG, PIKFYVE, POGLUT1, PPARGC1B, PPIC, PPME1, PPP2R1A, PPP2R3A, PTPN14, PVR, RCSD1, RFX7, RILPL1, RPL34, RSL24D1, S100A16, SELPLG, SH2D3C, SLC43A1, SOWAHC, SPIRE1, SRBD1, TMEM268, TMEM40, TMF1, TNFAIP1, TRAF3IP3, TRAPPC3, TSEN34, UBE2N, WAS, WWTR1, YAP1
Column: pone.0205155.s004.xlsx-Table_S4-Unnamed_36

Genes (52): ARHGAP15, ARHGAP19, ARPC1A, BCAR3, BOD1, C1orf198, CISH, CORO7, CTDP1, CTDSPL2, DUS4L, ELF2, ELP3, FAM47C, FFAR4, FHDC1, FMNL1, GLUD2, GMFG, HEG1, HGF, JAK3, LAIR1, LRCH4, MANBAL, MAP2K7, MET, MMP17, MSL2, MYO1F, N4BP2L1, NDST2, NOD1, NRROS, OSBPL10, PDAP1, PIKFYVE, PRRG1, PTPN7, PTPRS, RAB40B, RGS18, SEC31B, SELPLG, SLA, SLC10A7, TSEN34, VILL, WHRN, ZKSCAN4, ZNF277, ZNF789
Column: pone.0205155.s004.xlsx-Table_S4-Unnamed_39

Genes (107): ABTB2, ACTR3, ACVR2A, ADGRL4, ARHGAP15, ARHGAP4, ARHGDIB, ARHGEF6, ASB4, ATP5F1D, ATP6V0A2, BARD1, BARHL1, BTG2, CASP3, CDC42EP3, CDH12, CORO7, CYTH1, CYTH4, DCAF5, DENND1C, DUSP15, EVA1A, FAXC, FBXO4, FDFT1, FER, FERMT2, FES, FMNL1, FOXH1, GCFC2, GPBP1L1, GPRIN1, GPRIN3, GSTA1, GZMB, HECTD2, ITGAL, KCNN3, KNOP1, LAG3, LAIR1, LCP1, LENEP, LRCH4, LYZ, MAGED2, MAP2K7, MARCKS, MICB, MRPL19, MSL2, MTCH1, MYB, MYCBP2, MYH6, MYO1F, MYRFL, NENF, NKG7, NUP43, NXPH4, P2RX1, PAFAH2, PAOX, PFN2, PIK3CG, PIKFYVE, PLSCR1, PMVK, PPDPFL, PPID, PPME1, PSMA7, PTPRS, RAC2, RAI14, RAMAC, RANBP3L, RGS14, RGS18, RGS6, SACK1D, SDC3, SELPLG, SLC10A7, SLC25A40, SLC9A9, SPIRE1, SRSF3, SWT1, SYAP1, TLX1, TNFRSF1B, TRAPPC8, TRIM35, TRIM37, TSACC, UBE2C, VILL, VTA1, ZBTB16, ZBTB7B, ZNF205, ZSWIM6
Column: pone.0205155.s004.xlsx-Table_S4-Unnamed_42

Genes (63): ABCB5, ACAP1, AP1S2, ARHGEF1, ART3, BRAF, C10orf90, CAPN3, CPN1, CYP27A1, DCT, DEPDC7, DMXL2, EVI2B, FAM167B, FCGR2A, GAPDHS, GAS7, HSH2D, ITGAL, KCNN2, KIAA0930, LGI3, LPL, LRCH1, LRGUK, LYST, LYZ, M6PR, MIMS1, MITF, MLANA, MMP8, MNDA, OARD1, OSTM1, PIP5KL1, PLA1A, PLP1, PMEL, POMP, PRAM1, RNASE2, RPL21, RPL3, RXRG, S100B, SCML4, SELENON, SLC45A2, SNRPB2, SNX10, ST3GAL6, THEM4, TLR4, TMEM121B, TRIM51, TRIM63, TYR, UCN2, ZFP3, ZNF106, ZNF736
Column: pone.0205155.s004.xlsx-Table_S4-Unnamed_45

Genes (53): ABCB1, ABCE1, ADAT2, AFG2B, ANP32A, ARHGAP11A, ARHGAP19, ARHGAP29, ATP1B1, BCAR3, BUB1B, CCDC148, CD63, CDC40, CENPH, CNTRL, COQ3, CSK, DEF6, DUT, FARP1, HCLS1, INKA1, ITGAV, KDM1A, KIF12, KNL1, LPCAT4, MACROD2, MCM2, MRPS27, NME7, ODF2, OIP5, ORC1, PARD6B, POLR1H, PPIC, PTPN7, PTTG1IP, RAD51, RPAP1, RPUSD2, SKP2, SNRPA, SSRP1, TAF5, TBPL1, TGFB1, THEMIS2, TSLIG3B, UBR1, UBXN7
Column: pone.0205155.s004.xlsx-Table_S4-Unnamed_48

Genes (49): ABHD18, AHNAK2, AMOTL2, ANXA2, ARSJ, ATL3, BCAR3, BOD1, CBFA2T3, CCN1, CCNG1, CLCF1, CORO7, ELMO1, EPHA2, ERRFI1, GABRA6, GABRB2, GFI1, GNG12, GPX8, IKZF1, ISOC1, ITGA3, ITPRIPL1, KLHL6, LAMB2, LARP6, MANBAL, MYOF, PARVA, POLD4, PRSS23, PTPN14, PTPN7, S100A10, S100A2, SELPLG, SH2D3C, SH3D19, SOWAHC, TEAD1, TNFRSF12A, TRAF3IP3, TSEN34, TSPAN6, WAS, WWTR1, YAP1
Column: pone.0205155.s004.xlsx-Table_S4-Unnamed_51

Genes (98): ADORA1, AKTIP, ARPC1A, BSN, C1orf174, C1orf53, CCDC32, CD24, CD300A, CEP126, CGGBP1, CMTM3, COP1, CREM, CTDSPL2, DENND5A, DLL4, EMC1, ENTPD2, ESCO2, EXOSC9, FAM161B, FBXL18, FCER1G, FOXN2, GDF11, GNAQ, GNB4, GNPTAB, GSTO1, H2AC15, HMG20A, INHBB, INSM1, IRS2, ITPR1, KCNG2, KIAA1217, LCP2, LRPAP1, LST1, MSL2, NAT2, NIFK, NOCT, NR4A3, OPTC, P3H3, PAPPA2, PGBD5, PIGC, PIK3C2B, PIK3R5, PIKFYVE, PLEKHG6, PPARGC1B, PRKCQ, PRXL2C, PSMD9, PSTPIP2, RADX, RASSF8, RBM33, RNF125, RPS27L, S100A14, SERPINB10, SH2B3, SLFN11, SLFN12, SPART, SRBD1, SREK1IP1, STAT5A, SYT17, SYT2, TET3, TFF1, TG, THRB, TM7SF3, TMC6, TMEM125, TMEM184A, TMEM79, TNFSF13B, TSPO, TXNRD2, TYROBP, TYW1, USP15, VIL1, YIF1A, ZBTB7C, ZDHHC1, ZEB2, ZNF197, ZNF654
Column: pone.0205155.s004.xlsx-Table_S4-Unnamed_54

Genes (111): ADA2, ADAM22, AIF1, ARHGAP15, ARHGAP4, ARHGAP45, ARHGAP9, ARHGDIB, ARHGEF6, ATG16L2, AZU1, B3GALNT1, BCAR3, BOD1, C1orf162, C3orf52, CANX, CARD9, CCAR1, CCNO, CD24, CDK2AP1, CEBPE, CFAP70, CFD, CLEC11A, CNOT8, CORO7, CRHBP, CYTH4, DCAF15, DCAF5, DCANP1, DEPDC5, DNAJC5B, DPEP2, DYNLT1, EEF1A1, ELANE, ELP3, EMB, FAM120C, FAM78A, FCGR1A, FDFT1, FIP1L1, GFI1, GMFG, GPBP1L1, HMG20A, HSH2D, IL17RA, ITGAL, KIF13A, LAIR1, LAT2, LCP1, LIX1L, LRIG3, LST1, MANBAL, MAP2K7, MAP3K7, MARCKS, MCEMP1, MSL2, MYO1F, N4BP2L1, NEMP1, NKG7, NRROS, P2RX1, P2RY8, PAN3, PARP8, PIKFYVE, PLPP3, PLPPR3, PPME1, PRTN3, RBM12, RGL4, RGS18, RNASE2, RNASE6, RNASEH2B, RNF166, RPL10A, RRS1, S1PR3, SEC31B, SELPLG, SERPINB10, SKA1, SLA, SLC13A1, SLC26A1, SLC38A9, SNCG, SSBP2, STAR, SYK, SYTL5, TBC1D5, TMEM170B, TNRC6B, TOP1MT, VSNL1, ZNF205, ZNF496, ZNF516
Column: pone.0205155.s004.xlsx-Table_S4-Unnamed_57

Genes (68): ACVR2B, ADGRG6, ADNP2, ALK, ARHGAP15, ARID3A, ATAD1, ATF6, BCAR3, BIN2, BOD1, BPIFB6, BRCA2, CASP3, CCDC134, CELF2, CLIC2, CORO7, COTL1, CYTIP, DAAM2, DMGDH, FCMR, FMNL1, G6PD, GIMAP2, GLB1L2, HNRNPLL, HSD17B11, HSD17B7, HTRA1, IL27RA, IL6R, IRF4, ITGB3, ITM2C, KDM3B, KIF21B, LAIR1, LRIF1, MAP2K7, MAP3K13, MEI1, MR1, MRPL50, MSL2, NDST2, NEMP1, NOTCH1, NRF1, OSBPL10, PCDHB7, PIKFYVE, PPME1, PSORS1C1, RPS3A, S100A4, SELPLG, SEMA4F, SLC10A7, STING1, TENT5C, THOC5, TMEM14A, TMEM256, WAS, XRN1, ZBTB39
Column: pone.0205155.s004.xlsx-Table_S4-Unnamed_60

Genes (149): ABCB10, ABHD16B, ADA2, ADNP2, AFF4, AGPAT5, AIF1, AKR1B10, AKR7A2, ANP32B, APOBR, ARFRP1, ARHGAP9, ARMH1, ARPC1A, ATG16L2, ATP6V0A2, BBS4, BCLAF1, BIN2, BLMH, C17orf100, C1QB, C1orf54, C3orf52, C4orf46, CAT, CAV2, CCL19, CD276, CD300A, CDC14A, CLMN, CLSPN, CNOT8, CNTNAP1, COQ6, CTDP1, CTDSPL2, CZIB, DCUN1D4, DENND2B, DONSON, DPEP2, ESYT3, EVA1C, EXTL2, F13A1, FAM193A, FBLN1, FKBP5, FLT3, GAPT, GAREM2, GGH, GNB4, GOLT1A, GPBP1L1, HDGFL2, HSH2D, HSPA1A, IL12A, IL3RA, IRAK3, ITGAL, KDM2B, KDM5A, KLHL27, LAMTOR3, LAPTM5, LCP2, LMX1B, LRRC8C, LSMEM1, LST1, LY86, LYL1, LYN, MAT2B, MBNL1, MIER2, MSL2, MTF2, NCOA2, NFE2, NPHP1, NRROS, NUDT7, NUP210, OSBPL10, P2RX1, P3H3, PAICS, PDGFRA, PECAM1, PHLDB2, PIKFYVE, PLCL2, PPIP5K2, PRKCQ, PRTN3, RCSD1, RFLNB, RHOG, RILPL2, RNF166, RPS6KA1, RSBN1, S100A16, SART3, SDCCAG8, SDS, SEL1L2, SELPLG, SESN1, SF3A2, SMARCC1, SNRNP40, SPATS2L, SRRM1, STARD9, STAT5A, STX16, SYAP1, SYTL5, TBC1D5, TERT, TGFBR1, TGM5, TICRR, TNFAIP1, TNFRSF6B, TPCN1, TPSB2, TSEN34, TTLL1, TYK2, TYROBP, UBA7, USP19, WFDC3, YAE1, YTHDF1, ZCWPW2, ZDHHC2, ZNF205, ZNF491, ZNF596, ZRANB3
Column: pone.0205155.s004.xlsx-Table_S4-Unnamed_63

Genes (41): ADAT2, ARHGAP19, ARHGAP9, BARD1, BCAR3, BCLAF1, CD63, CNTRL, CORO1A, FAM114A1, FBL, HCLS1, HDAC11, IKZF5, IL13RA1, ITPRIPL1, LAMB2, LGALS3, MAGED2, NCKAP1L, OSGIN1, P4HA2, PHB2, POLD1, PPIC, PTPN7, RFXAP, RNF138, RPL4, RPS9, S100A16, S100A2, SH3D19, SLFN11, SNRPA, TAF5, THG1L, TJP1, TMEM184B, TNFRSF12A, ZNF207
Column: pone.0205155.s004.xlsx-Table_S4-Unnamed_66

Genes (97): ACE2, ADGRF5, AIG1, ALOXE3, AMT, APOO, ARFGEF1, ATF7IP2, BTC, CAMK2G, CAPN12, CAPRIN2, CDH16, CDH3, CHCHD2, CLC, CLDN6, COMMD5, CTSC, CTSH, CYRIB, DENND6B, DNAJC5, DTX4, DYNLT3, EIF3B, ELOVL2, ENOX1, ENPP1, FGFR3, GJB2, GRAMD2A, HAGH, HIVEP3, IFNGR1, IKZF2, ITGAL, ITGAM, KLF9, KLK7, KRABD4, KRT16, KRT8, LYN, MBTPS2, NADSYN1, NEUROG1, NFE2L3, NXPE3, PAK6, PCSK1, PGAP2, PHKG1, PIM1, PLPP6, PLPPR2, POU5F1B, PRDX4, PRKCQ, PRRG4, PRUNE2, PSD4, PTBP3, PTS, RASSF2, RPS6KA1, SAMSN1, SCAF8, SCD5, SCG2, SDC2, SFTA2, SH3BP1, SLC12A6, SLC16A9, SLC26A11, SLC7A6, SLFN13, SMIM11, SOCS4, SRGAP2C, STAT5A, STXBP1, STYX, SUMF2, SUSD6, SYT16, SYTL5, TIMP1, TMEM217, TMPRSS11E, UBR5, VAPA, WFS1, ZBED3, ZNF530, ZNF792
Column: pone.0205155.s004.xlsx-Table_S4-Unnamed_69

Genes (11): ALK, CDK4, EGFR, HDAC9, IGF1R, MAP2K7, MDM2, TOP2A, TUBB1, XIAP, ZHX2
Column: pone.0205155.s005.XLSX-S1_Dataset-Unnamed_3
Caption: cell lines to 24 drugs and Mutation data are provided as Supporting Information files (**S1 Dataset**)  Drug response data.(XLSX)  Click here for additional data file

Paper: PMC6173405
